Paper: PMC5899906
Gene lists read by software from the paper's tables and supplementary files (Rummagene). Names were converted to human gene symbols, whatever the organism studied; row order is not kept.

Column: ACN3-5-406-s002.xlsx-Supplementary_Table_1-Unnamed_14
Caption: We followed a principled filtering strategy (Fig. 1, Table **S4**)  Table S1. WGS rare exonic variants segrgating with LOAD in chromosome 7q14.3 linkage region. Table S2. Interesting variants segregatating with affection status in Chr 11 Linkage region. Table S3. Rare missense variants in candidate LOAD genes segregating with AD in Caribbean Hispanic families. Table S4. Variant count across the chromosomes and linkage regions at each filtering step (corresponding to Fig. 1). Table S5. Gene‐based test for variants sets that including variants with CADD>30. Table S6. Caribbean Hispanic families contributing to the linkage signals on chromosomes 7 and 11. Table S7. Details of carriers of pv707I variant in TMEM132A. Table S8. For family 284, individual and family IDs are displayed as EFIGSA IDs. Table S9. For familiy 348, individual and family IDs are displayed as EFIGA IDs  Click here for additional data file
Genes (10): CPVL CREB5 CRHR2 FKBP14 GHRHR INMT ITPRID1 MINDY4 NOD1 WIPF3

Column: ACN3-5-406-s002.xlsx-Supplementary_Table_2-Unnamed_14
Genes (25): AHNAK ASRGL1 BSCL2 CHRM1 CYB561A3 EML3 GANAB MYRF PGA5 PLAAT5 RAB3IL1 ROM1 SAXO4 SLC22A10 SLC22A24 SLC22A25 SLC22A8 SLC22A9 SLC3A2 TKFC TMEM132A TTC9C TUT1 VWCE ZBTB3

Column: ACN3-5-406-s002.xlsx-Supplementary_Table_3-Unnamed_6
Genes (11): ABCA7 ADAM10 AKAP9 CASS4 CR1 EPHA1 NME8 RIN3 SORL1 TREM2 ZCWPW1

Column: ACN3-5-406-s002.xlsx-Supplementary_Table_5-Supplementary_Table_5_Gene-based_test_for_variants_sets_that_including_variants_with_CADD_30
Genes (28): ABCA7 ADAM10 ADCY6 AKAP9 BIN1 CACNA2D3 CASS4 CIT CLU CR1 EPHA1 FBXL7 FERMT2 FRMD4A HLA-DRB1 MAPT NME8 PICALM PLD3 PSEN1 PTK2B RIN3 SLC24A4 SORL1 SRCAP TREM2 TREML2 ZCWPW1

Column: ACN3-5-406.nxml--Unnamed_7
Caption: Nominal association was found for CR1 (P = 0.0**4**)  Results from FSKAT gene‐based analyses of all the genes within 1 MB of the AD loci implicated in the Lambert et al. reportN_NSMSH5HLA‐DQA2CYP3A43TAF6MAP3K2ZSCAN21BIN1CHGANAT16LGMNTNXBTFR2
Genes (15): ABCA7 AHNAK AKAP9 CPVL CR1 CYB561A3 EPHA1 GANAB ITPRID1 MINDY4 PGA5 RIN3 SAXO4 SLC3A2 TMEM132A

Column: ACN3-5-406.nxml--GENE
Genes (11): BIN1 CHGA CYP3A43 LGMN MAP3K2 MSH5 NAT16 TAF6 TFR2 TNXB ZSCAN21
